Gene lists read by software from the paper's tables and supplementary files (Rummagene). Names were converted to human gene symbols, whatever the organism studied; row order is not kept.

Genes (18): SSBP2 FHIP2B FLT3 TRPS1 CHMP3 ROR2 ADAMTS14 CYBRD1 IGF2BP1 MMP16 OCA2 RSU1 UBTF CPS1 HIVEP3 RIN3 FBXO36 PCDH7
Column: 41467_2022_Article_35563.nxml--Gene
Caption: Pearson’s R. Predictions for all other iDXA phenotypes can be found in Supplementary Data **1**  SNP information for the 27 prioritised loci in Discovery (iDXA) and Replication (DXA MA)P valueMAFF/PLA2G6RIN3CPS1CYBRD1LOC100506403ACVR2B/EXOGNMT1/MIR6784TRPS1IGF2BP1FBXO36LINC01184ADAMTS14UBTFPCDH7MMP16LOC730338ROR2ACADVL/DLG4CHMP3RSU1ZC3HAV1/TTC26FAM160B2LRP5/PPP6R3LINC00331FLT3HIVEP3SSBP2

Genes (39): GTPBP1 FAM227A CLDN7 DLG4 YBX2 XYLB TRIP12 FGF11 MAFF PLA2G6 DVL2 TNFSF12 CHRNB1 GCAT ZBTB4 SLC35G6 FBXO36 ELP5 TMEM184B PICK1 DDX17 H1-0 SAT2 ANKRD54 CPS1 TMEM102 BAIAP2L2 EXOG SUN2 ADAMTS14 GALR3 LANCL1 ACADVL ACVR2B CBY1 TRIOBP JOSD1 TNFSF13 CTDNEP1
Column: 41467_2022_35563_MOESM3_ESM.xlsx-SD9-Gene
Caption: In this model training subset, the imputed DXA (iDXA) phenotypes showed, on average, a 0.8**1**  Supplementary Data 1-17

Paper: PMC9852585
